Paper: PMC7934882
Gene lists read by software from the paper's tables and supplementary files (Rummagene). Names were converted to human gene symbols, whatever the organism studied; row order is not kept.

Column: jciinsight-6-137245-s234.xlsx-table_S2-Supplemental_Table_2_Regulation_of_Wnt_signal_target_genes_by_NCB-0846
Caption: Supplemental Tables 1-8
Genes (73): RUNX2, WNT3A, BMP4, ANGPTL4, IGF1, CDON, ETS2, PLPP3, WNT9A, PPARD, ANTXR1, ACTB, EFNB1, PLAUR, MMP9, CCND1, GDNF, FOSL1, SFRP2, TLE1, CD44, IL6, ID2, PITX2, FN1, HPRT1, FGF7, TBXT, BGLAP, VEGFA, LRP1, SMO, GJA1, CCN2, SOX2, TCF7L2, CCN4, CUBN, TCF7L1, BTRC, EGFR, IGF2, BIRC5, TGFB3, CEBPD, TCF4, TCF7, SOX9, FZD7, JAG1, GAPDH, MMP2, PTGS2, POU5F1, PTCH1, MMP7, DPP10, NRCAM, NRP1, ABCB1, IRS1, MYC, FST, RPLP0, MET, CACNA2D3, AXIN2, CCND2, B2M, LEF1, AHR, DAB2, EGR1

Column: jciinsight-6-137245-s234.xlsx-table_S4-Supplemental_Table_4_Regulation_of_genes_involved_in_adipogenesis_by_NCB-0846
Caption: Supplemental Tables 1-8
Genes (74): BMP7, HES1, LRP5, AGT, CCND1, RUNX1T1, CEBPD, AXIN1, CFD, WNT5A, SIRT3, FABP4, CEBPB, SFRP1, LPL, PPARGC1B, RXRA, ACACB, GAPDH, MAPK14, USP1, VDR, PPARA, JUN, RB1, WNT5B, NR1H3, RPLP0, WNT3A, NRF1, INSR, BMP4, FASN, HPRT1, CDK4, EGR2, DIO2, CREB1, E2F1, KLF2, CEBPA, LMNA, SLC2A4, NCOR2, KLF3, FOXO1, LIPE, ADRB2, SREBF1, GATA3, SIRT2, PPARGC1A, ACTB, KLF15, PPARD, CNTN2, PPARG, DDIT3, SRC, CDKN1A, IRS2, FGF1, ANGPT2, SIRT1, CDKN1B, B2M, TCF7L2, IRS1, GATA2, WNT10B, FGF2, BMP2, FGF10, NCOA2

Column: jciinsight-6-137245-s234.xlsx-table_S8-Supplemental_Table_8_Pre-designed_primer_and_probe_sets_used_for_real-time_RT-PCR
Caption: Supplemental Tables 1-8
Genes (12): MYC, NANOG, AXIN2, PPARG, PDK4, LDHA, LDHC, SOX2, PDK2, FABP4, ACTB, TNIK
